Source: Rummagene, which extracts columns of genes from supplementary tables. Genes are given as human symbols even where the study used another organism, and not in the table's order.

Genes (35): SEC22B MTX1 FGB DDB1 ARFIP1 ARFIP2 ACADM PYCR2 PSMD7 RAB4A L2HGDH UCHL5 HBA1 POLDIP2 SEC14L1 S100A14 NUP160 ALYREF GOLGA1 RSU1 VCP GOPC COPB1 UCKL1 RNF126 GOLGA4 NONO TRAPPC3 FGA CTNNA1 YWHAE CCND1 HMOX1 CAPZB HSPA2
Column: pone.0118743.s001.xls-Arl1QL_interaction_proteins-Unnamed_1
Caption: proteins, including the probability of identification, mass score and peptide information, is shown in **S1 Table**  Protein list of 38 Arl1QL-specific interaction proteins.(XLS)  Click here for additional data file

Paper: PMC4366199
